Paper: PMC6702140 (part 2 of 2)
Gene lists read by software from the paper's tables and supplementary files (Rummagene). Names were converted to human gene symbols, whatever the organism studied; row order is not kept.

Column: mmc4.xlsx-Glycolysis-GO_GLYCOLYSIS_genes_list
Genes (36): SDHC, KHK, PYGL, HK1, MT-CO1, SDHB, OGDH, UQCRC1, ENO1, CS, PYGM, GAPDH, GPI, PGAM1, TPI1, PGK1, LCT, MPI, PKLR, IDH2, TREH, PFKL, ACO2, ALDOB, GPD2, MDH1, CYCS, ATP5F1A, SUCLA2, SLC25A4, SDHD, SLC25A6, PGM1, NDUFA1, FH, SDHA

Column: mmc4.xlsx-TCA_cycle-GO_TCA_CYCLE_genes_list
Genes (30): ACLY, OGDH, IDH1, PDHB, FH, PDHA1, ACO2, OGDHL, MDH1, MDH2, DLAT, PDHA2, SDHC, IDH3G, PC, SDHA, PCK1, SDHD, SUCLG1, SDHB, IDH3B, PCK2, IDH3A, DLST, CS, SUCLA2, DLD, SUCLG2, ACO1, IDH2

Column: mmc4.xlsx-Mitochondria-GO_MITOCHONDRIA_genes_list
Genes (217): NDUFAB1, TSFM, BOP1, KGD4, FH, TOMM7, NDUFB9, MRPS17, COX7B2, CPT1A, ATP6V1C1, NQO1, PCK2, CYP27A1, GLUD1, TFAM, GSR, PTRH2, LRPPRC, COX6B1, NDUFB1, ATP5MF, SDHB, NDUFC2, ATP6AP1, COQ3, SCO2, MRPL11, MRPL3, GOT2, NDUFS6, COX7B, PDK3, MRPL40, NDUFS8, COX7A1, ATP5PF, MRPS33, CLPP, PDHB, LONP1, NDUFB5, NDUFAF1, ATP5F1E, ECI1, TRIM45, ATP1B1, NDUFB2, ATP5F1B, PDHX, SCO1, MTRR, MCEE, DLD, MRPL18, NDUFV1, TIMM13, MAOA, GCDH, AK2, MTX2, ATP8A1, MRPS28, MRPL13, CRAT, NDUFV2, AGMAT, TSPO, VDAC3, NDUFA1, MCAT, MRPL45, CHDH, DAP3, MIPEP, UQCRB, MRPS18B, GPX4, COX6C, SLC16A5, HMGCS2, SLC40A1, SURF1, COX5B, GCAT, PDP1, NDUFS3, COX18, NDUFC1, DBT, NDUFA6, COX7A2, NDUFB8, NFS1, NDUFS2, ATP6V1B1, UQCR11, SOD2, DUT, PRDX5, ATP5MC1, GRPEL2, SLC25A39, COX11, NDUFB3, ACAT1, PPIF, SLC25A17, NDUFA8, GATD3, ATP1B3, MCCC2, NDUFB4, DECR1, DCTN6, NDUFA7, HINT2, ATP5MG, UQCR10, NDUFS4, COX7C, MRPL32, SLC9A5, SLC25A1, UQCRFS1, NIPSNAP1, SUCLG1, MRPS18C, NDUFA10, COX17, ATP6V1F, ATP6V1E1, ABCB6, ATOX1, HSCB, AUH, MTHFD2, PDHA1, MRPL42, COX8A, CRYZ, SEC61G, FIBP, TIMM8B, TIMM10, GPD2, SLC25A19, TOMM40, FDXR, KARS1, ATP5ME, DIABLO, NT5M, ATP5MC2, NDUFA3, HCCS, SLC25A22, MRPL12, CYC1, PCCB, MRPS15, ATP6V1D, HSD17B10, TOMM70, SFXN5, MRPL27, NME4, CRYZL1, MRPS30, ALDH6A1, NDUFB10, ECHS1, MRPS16, COXFA4, IDH2, UNG, ATP5PD, NDUFB6, MRPS18A, GIMAP5, TIMM23, NDUFA5, NDUFA9, VDAC2, GSTZ1, SFXN2, WARS2, COX4I1, COX7A2L, ATP5MC3, AIFM1, ATP6V1G1, GSTO1, SCP2, CP, TUFM, SLC25A32, HAX1, NDUFA12, CYB5A, ATP5PO, BCL2, OXCT1, MRPL49, SLC16A3, TIMM17B, SUCLA2, MRPL36, ATP5F1C, UQCRQ, COX6A1, ATP5PB, ATP13A3, COX5A, ACADSB, NDUFS5, SLC9A2

Column: mmc3.xlsx-Upregulated_genes_list-Supplemental_table_3A_List_of_genes_that_show_differential_gene_expression_upon_NR_treatment_in_human_muscle_tissue_upregulated
Caption: downregulated genes between baseline and NR supplementation at p value < 0.05 (Figure 2A; **Table S4**)  Table S4. List of Genes Up- and Downregulated in Skeletal Muscle Biopsies upon NR Supplementation (N = 12), Related to Figure 2
Genes (561): BOD1L1, ETS1, ARHGAP5, CLMN, SLC9D1, DNASE1, SPIB, DNM1, TNC, B3GALNT2, NCKAP5, RBM39, CAVIN2, ATP1A1, SOCS5, ANKRD36C, MECOM, HOOK1, HGF, N4BP2L2, IL10RB, TNFSF13B, GPS2, BRAP, STK4, RGS5, PRDM1, ATP5MGL, BRD1, CSRP1, COL4A2, TKT, PSMA6, TTC12, THAP6, COL22A1, DACT3, FYB1, ZNF692, APOL1, NRP1, FLNA, AIG1, ZCWPW1, RBBP8, ACTA2, ZNF611, ZNF286A, RIN2, CDC42EP2, CRIP3, RHOJ, ZNF738, CBR3, SLIT3, MYH11, ACSF3, ADA, UIMC1, UXT, TYW5, GNAQ, PTPRC, TANK, CADM2, NUMB, FBXO22, L3MBTL1, PDCD7, MINPP1, NOVA1, DMWD, RNASEH2B, SPAG16, RNF125, CNRIP1, PSPH, CEP83, TMEM18, MAFF, FGD2, ING3, SBF2, DDX60, SNX30, RGS3, EPHA3, AHI1, ZNF439, EMCN, MIER1, HSD17B11, TMEM63A, SWAP70, RNASE6, PLIN1, ZNF655, TRAF5, KLF6, HM13, AIF1, SBSPON, EGR1, PCDHB16, LIMK2, ZMAT1, MZF1, SYNGAP1, PITPNC1, VWA1, S100A9, GAS2L1, TYMP, CIC, ECE1, ING4, HBA2, PLXNB2, FAM228B, GPM6A, CXCR2, FBXL19, PLCB4, XRCC4, TGFBR1, FYN, ARHGAP25, STRADA, DOCK8, PTMS, SLC4A11, MAMDC4, SH3KBP1, SHTN1, SORBS3, MS4A7, SERPINI1, TTLL3, ZNF277, IER2, KDM5C, HERC4, PLAC9, B3GNT5, CAPS, CCDC62, USP9Y, TSPAN4, TACC1, PLEKHG3, CEP192, MARF1, NAAA, DTNB, STAT2, MCAM, CCDC66, COG7, FAM149A, MCUR1, FAT3, GNB4, ATP2B4, RRP12, NFAT5, TMOD3, CAP1, AKNA, LYST, ALG11, ETV6, SAMHD1, IL7R, ENAH, CPLX1, PLD1, NPNT, FER, CHD1L, EHBP1, AP2A2, FAM76B, TET3, ZNF140, ZNF721, H1-4, SH3RF1, ACVRL1, PSTPIP1, MPP3, ZNF146, SLCO3A1, BGN, ORC3, SOX5, SERINC5, SOX17, MS4A6A, MNDA, PLS3, JAG1, COL23A1, CYYR1, HBA1, ZNF324, MCOLN3, CMIP, BCL11B, SHISA5, S100A8, SOX8, C18orf54, DCLK1, TWF1, AASDH, PROSER3, CHRDL1, ZEB2, MCTP2, ACE, ACAP2, BNC2, SNCAIP, CELF4, ITPKB, ZNF486, SMAP2, KIAA0753, SKAP2, PTK2, AKAP9, GOLGA8A, FGL2, SYTL2, NID2, ACTN1, KIAA1614, RFTN2, PAXBP1, INMT, CAMK2N1, GGT5, DNAJC10, TRMT13, BTN2A1, ADAMTS2, SOD3, ANXA1, MMP25, CTSS, C1QB, LRRC3, EFHD2, KIAA0825, NRIP2, PPM1M, KANK2, DDR2, PREX2, TMT1B, PARVG, GXYLT1, RIN1, C1QTNF7, PGM5, SUGP2, CD74, GRK5, MX2, ARHGAP33, FBXL20, ELMO1, NLRP1, AKAP12, PILRB, PKN1, VILL, TMEM107, IQGAP1, SULT1C4, LINGO1, ZNF644, CLPTM1, ANKRD1, CHST11, KLF12, TBC1D24, RHOC, SHROOM3, RAMP3, YWHAH, BCR, COPB2, FOS, MYADM, COL27A1, RASSF1, LMTK2, CLN6, MVD, PCDHB13, ABHD14A-ACY1, UPF3A, AP4S1, GPR183, LAD1, TRIM56, CHIC2, MGAT3, HEMGN, SAV1, MON1A, GALNT6, BICD1, FAM171A1, CYB5R5, TNFAIP2, IRAK3, DOCK10, PECAM1, TIPE1, PIK3CG, LIMS2, WDR73, PIGM, FBXO11, MAFK, MYL6, CES2, CIMAP1D, DOCK9, IFIH1, EVA1B, PEAR1, DGKH, ATAD2B, PARVA, EFNB2, N4BP2, TAF13, CALD1, DCHS1, CAV1, H4C3, MAP1B, RAPGEF5, AP4M1, MMRN1, MBNL3, TBC1D8B, ZNF521, KIT, PRR5, EHD2, ABCA6, MYOF, FAM174A, MPHOSPH9, CNTLN, DBN1, FAM174C, MIDN, ELOF1, NUP160, ENGASE, ARHGEF2, P2RX4, RFLNB, RAB32, RAPGEF3, SUPT3H, MARCKSL1, PLCB2, TUBA1A, PTPRK, CPSF7, DNAJB4, CALCRL, FXYD5, ITGA6, MATCAP1, OSBPL8, SPATA18, ITIH5, EFCAB5, MYL9, CCDC125, PLAGL1, SCAMP5, TESC, MSN, ZFP28, ABO, LRRC8C, PARP14, KDM3A, FAR2, SLFN13, MYH10, WNT2B, NTRK3, HELZ2, SFXN3, SPRING1, AAK1, TRIO, ADIRF, CD164, LIMD2, CD86, CMKLR2, CD248, CNTRL, MBNL2, LRRC34, ZNF544, GMIP, CCDC88B, TMEM204, VASP, CPNE2, RIPOR3, ALDH3B1, CYTIP, NOTCH3, IFI16, WDSUB1, ARHGDIB, SULF1, COL15A1, HHAT, S100A10, CES4A, CPM, CHD3, PPP6R1, PEX3, AFDN, SEPTIN8, TPSB2, ZDHHC1, ORAI2, CTTNBP2, XAF1, SEMA3G, VRK2, SS18L1, SKI, MYH9, GARIN1A, ATP8B2, ZNF432, DGKZ, HDGFL3, GCNT1, TRPV2, DMXL2, MAP9, NASP, SCLY, SLTM, MED30, CDK6, ANP32B, CSTA, CCDC146, SFPQ, MANBA, ATAD3C, CXCL9, PRDM16, LDAH, PLLP, CPLANE1, PRKCH, DEF6, B2M, USHBP1, SPARCL1, ARHGEF12, PPBP, TNFRSF10A, MBTD1, PYGB, ITM2A, RFESD, COG2, RBPMS2, LDB2, NCKAP1L, TAF1, PARP8, MROH8, TBC1D16, CHL1, CENPC, DNAAF11, RRBP1, GABPB2, CYP4V2, PRKX, CLU, RAD51D, ARHGAP45, PCDH17, ZNF891, NUP214, CLEC3B, ZNF699, TAGLN, BTBD19, SEL1L3, ST6GALNAC1, RSRP1, UBA6, CCR1, PAQR8, CCN3, COL6A3, PLEKHA6, ZNF75A, HBB, HACD4, COL6A2, STAB1, SCLT1, ZC3H7B, DDX60L, ARB2A, DRC9, N4BP2L1, AGAP2, DMC1, TNFRSF12A, MYO6, ZNF83, PHLDB2, ITGA1, SCUBE3, PEX13, TMEM51, NEDD9, ZNF793, CFH, BST1, ARL6IP1, ADPGK, ERG, ZNF608, TRA2A, ARPC1B, FAM111A, FTL, SPTBN1, PCLAF, PAICS, QTRT2, CHFR, CPE, ADGRF5, ADAMTS1

Column: mmc3.xlsx-Upregulated_genes_list-Unnamed_1
Genes (561): YWHAH, RNF125, CPE, SPTBN1, PGM5, CPM, ZFP28, WDSUB1, VWA1, RBPMS2, DMWD, CPSF7, BTN2A1, ADAMTS2, MSN, CAP1, LDB2, LMTK2, RAMP3, UIMC1, ZNF324, RNASE6, ING3, ZNF439, TNFRSF12A, AKAP9, NUP214, SPARCL1, AHI1, EFNB2, GPS2, KIAA0753, SERINC5, UBA6, FTL, HEMGN, PSMA6, USP9Y, PAXBP1, HGF, SFPQ, GPR183, FAM149A, PARVA, FBXL19, TMEM63A, DACT3, XAF1, TACC1, PLAC9, IRAK3, RAD51D, TMEM18, SKAP2, MYADM, AKNA, ENGASE, MON1A, HERC4, DCLK1, MS4A6A, AIG1, NCKAP5, MX2, PAQR8, NOVA1, CPLANE1, NID2, ECE1, CALD1, CBR3, MZF1, TIPE1, PROSER3, C18orf54, ACE, EHBP1, CYB5R5, CLPTM1, ITIH5, B3GNT5, CXCL9, DDX60L, ARHGAP5, MYH10, CSRP1, MAFF, ARB2A, AKAP12, THAP6, COG2, ZNF611, TKT, SHROOM3, RSRP1, CCR1, TBC1D24, PLEKHG3, SOD3, TRAF5, CEP192, PKN1, SAMHD1, SCAMP5, MANBA, VRK2, C1QTNF7, EFHD2, KDM5C, ZNF286A, TRIM56, APOL1, STK4, CHIC2, GRK5, RBM39, PCDHB13, PRDM16, CDK6, ARHGEF12, COL22A1, ZNF75A, FLNA, ARHGAP33, B3GALNT2, TMOD3, NTRK3, NEDD9, MNDA, HDGFL3, ADIRF, ZNF793, MCTP2, SHTN1, MCUR1, IQGAP1, SLTM, PSPH, DNAAF11, PLS3, PILRB, FAR2, PTMS, MMRN1, CELF4, ORC3, NCKAP1L, DNASE1, FAT3, NFAT5, COG7, CCDC62, ELOF1, TTC12, CHFR, AP4M1, SOX17, P2RX4, NAAA, ATP8B2, MBNL3, CALCRL, OSBPL8, FYN, CD248, ADPGK, SEMA3G, SULT1C4, TNFSF13B, ADA, SNCAIP, PLCB2, DGKZ, PEX3, PCDHB16, SFXN3, TMEM51, SKI, KIAA0825, ACAP2, RIN2, TYMP, ZNF699, CAVIN2, SBF2, ETS1, DTNB, ATP2B4, FBXO11, RRBP1, PTPRC, IER2, ZNF608, WDR73, TNFRSF10A, ATAD2B, AGAP2, SEPTIN8, ZCWPW1, FOS, ARPC1B, DNAJB4, LDAH, COL6A3, NASP, HM13, MCAM, SUGP2, MATCAP1, DNAJC10, H4C3, ACSF3, AFDN, RRP12, TGFBR1, RAPGEF5, EFCAB5, SERPINI1, SLIT3, TMEM204, DOCK10, CTSS, ERG, ARHGAP45, SULF1, ATP5MGL, LRRC34, ZMAT1, HOOK1, GABPB2, RGS5, TWF1, BNC2, ABHD14A-ACY1, GNB4, SCLT1, PLAGL1, PLEKHA6, DDX60, CHST11, ARHGDIB, PITPNC1, UPF3A, ZNF146, ITGA6, HBA1, SCLY, SHISA5, PPM1M, CD86, CEP83, ATP1A1, QTRT2, S100A8, ING4, GOLGA8A, N4BP2L2, NCOR2, PLCB4, HACD4, TNFAIP2, COL15A1, ZNF486, PECAM1, RIN1, AP4S1, EPHA3, RFESD, CES2, SAV1, PCLAF, TANK, CRIP3, TBC1D16, CAV1, ZNF432, NLRP1, CYYR1, TMT1B, NPNT, ZDHHC1, LRRC3, ZC3H7B, PIK3CG, ITGA1, GGT5, ADAMTS1, SS18L1, MVD, ZNF140, PSTPIP1, DMC1, UXT, PRR5, CHL1, DEF6, RGS3, MECOM, ACTA2, S100A10, ZNF721, ACTN1, SOX5, MROH8, MARF1, ZNF738, CLEC3B, XRCC4, LINGO1, PEX13, S100A9, GALNT6, MGAT3, HSD17B11, MPP3, PLXNB2, FXYD5, PLLP, ZNF521, GNAQ, ORAI2, LIMD2, MYL6, ST6GALNAC1, FAM228B, PTPRK, MYH11, CADM2, SPAG16, PAICS, TUBA1A, MINPP1, CPNE2, PPBP, DCHS1, SOX8, BOD1L1, ALG11, PLIN1, BCL11B, ZNF891, TMEM107, KIAA1614, NOTCH3, EGR1, CNTLN, ZNF83, ZNF644, TRPV2, MARCKSL1, LIMS2, CFH, CYTIP, BRD1, NUP160, CIMAP1D, DRC9, PHLDB2, DGKH, RNASEH2B, ADGRF5, RFTN2, ANP32B, JAG1, PARP8, MYH9, PARP14, ARL6IP1, ZNF655, TAF13, FAM171A1, ANKRD1, SLCO3A1, MBNL2, CNTRL, MMP25, HBA2, MIDN, CTTNBP2, FER, TET3, CMKLR2, ALDH3B1, MBTD1, FAM174A, BST1, SH3KBP1, TRMT13, SLC9D1, TSPAN4, SPRING1, CMIP, LRRC8C, ABO, FGD2, ANXA1, MPHOSPH9, MS4A7, COL6A2, CXCR2, RFLNB, MIER1, SBSPON, TNC, ZEB2, ENAH, GMIP, CAPS, SUPT3H, ATAD3C, ABCA6, DOCK9, GARIN1A, DNM1, STAT2, ITM2A, PIGM, N4BP2, USHBP1, INMT, ARHGEF2, DDR2, LYST, CD164, CYP4V2, DMXL2, TBC1D8B, L3MBTL1, N4BP2L1, GCNT1, ITPKB, EMCN, RASSF1, TYW5, CENPC, KLF6, RBBP8, SMAP2, NUMB, BCR, NRIP2, SORBS3, BICD1, PLD1, PEAR1, SCUBE3, FAM76B, TESC, SEL1L3, MAP9, GXYLT1, PTK2, BRAP, MYL9, TAF1, COPB2, CCDC125, MAMDC4, ANKRD36C, CPLX1, GPM6A, CSTA, FAM111A, NRP1, PRKCH, GAS2L1, PREX2, FBXL20, CHRDL1, VILL, CCDC88B, TAGLN, CNRIP1, IL10RB, KLF12, C1QB, BGN, PYGB, B2M, VASP, IL7R, ETV6, HELZ2, TRA2A, COL4A2, MYO6, BTBD19, WNT2B, IFIH1, CAMK2N1, SYNGAP1, PCDH17, CHD1L, ZNF692, KDM3A, H1-4, FAM174C, TTLL3, PDCD7, DBN1, TRIO, MED30, KIT, PRDM1, PRKX, LIMK2, SWAP70, FBXO22, FGL2, MAFK, EHD2, CDC42EP2, LAD1, HBB, SYTL2, CLN6, KANK2, CCDC66, AP2A2, STAB1, DOCK8, MCOLN3, ACVRL1, CD74, ZNF544, RHOJ, SPATA18, EVA1B, CCDC146, FYB1, SLC4A11, SLFN13, HHAT, ELMO1, CLU, AAK1, IFI16, MYOF, CIC, ZNF277, SNX30, PPP6R1, CLMN, CES4A, SPIB, RHOC, AIF1, RIPOR3, TPSB2, PARVG, COL23A1, RAPGEF3, SOCS5, STRADA, AASDH, MAP1B, ARHGAP25, SH3RF1, COL27A1, CHD3, RAB32

Column: mmc3.xlsx-Downregulated_genes_list-Supplemental_table_3A_List_of_genes_that_show_differential_gene_expression_upon_NR_treatment_in_human_muscle_tissue_downregulated
Genes (317): UBTD1, RTN4RL1, TNNC2, SPAG7, RGMA, NARS1, RWDD2A, MTDH, CUL4A, SUV39H1, HSDL2, TENM3, LSM14B, TEC, NCAPD2, PWWP3B, DHCR24, ZNF511, ANKRD33B, UBE4A, SAT2, NDUFS2, ERMP1, MRPL14, TMEM259, GINS3, FDFT1, CHMP2A, TFIP11, AGGF1, DIMT1, LRRC14, GOLPH3L, NEXMIF, PDCL, ULK3, MTRES1, FAM184B, IL20RA, TMLHE, LRFN4, TBCC, SLC25A30, FAM120B, VDAC1, PLRG1, MYL1, SLC44A3, PUM1, SLC30A1, SIRT4, AVPR2, AAR2, RAB3IP, STIM1, UBAC1, BHLHE41, EMC4, NCOR1, RASD2, NTF4, VPS26A, PRKCQ, PSMB5, TRIM3, QDPR, ZNF24, ARHGAP9, LRRC20, FBXL17, KCTD9, PARK7, POLDIP2, KLHDC10, FAM8A1, TBX15, ADNP, UBB, PCDHGA1, SCN4A, KPNA3, WFIKKN2, FBXO40, GPD2, AJAP1, PPP1R3C, GSTK1, GFRA2, AGTPBP1, ALDH9A1, GTF2F2, ZNF287, KLHL38, SNRNP200, MYLK4, SLC39A3, PRKN, PLCL2, YAE1, ADH5, ALDH5A1, MAP4, ODAD4, ENO3, MAGI2, HMGN3, EID1, ZCCHC24, TLN2, IPO5, GINS2, SIRAL1, CHAF1A, ALG14, MRPL43, ABHD6, NUDT9, RANBP6, RDX, BCL2, TRAP1, PGM1, HJV, CASQ1, FHL1, E2F8, ZNF792, PPTC7, IRX3, PPCDC, ERCC3, RNF123, NDRG2, AK3, LDHA, GNE, PFKFB3, WDR97, ASRGL1, NUBPL, MAP7D1, MAPKAPK3, ZBTB4, GPKOW, MVB12B, GOT1, SERPINA5, AHCYL1, IPO13, BBS4, IKZF4, CARNS1, PFKM, SMYD1, TP53BP2, TET1, MYORG, HARS2, CSDE1, TRAPPC4, RHOBTB1, TOMM40L, AIMP2, MXRA7, ACADM, RUBCN, EN1, SSPN, NRAP, CCM2, RPRD2, HOXA13, SERTAD2, PPP3CB, HOXA7, UHMK1, NR2F6, CD99L2, ZW10, ABHD14A, AKAP19, EFS, RBL1, PHB1, DEDD2, RCC1L, PHTF2, TMCC2, CHAF1B, GPAT3, NNT, DARS1, SNX12, TP53RK, DESI2, YTHDF1, POLR3H, LONP1, GLCE, SGK1, PPP3CA, SERBP1, NANOS1, NDUFB9, TMEM11, COIL, XPNPEP1, TRIB1, CITED4, CDK5RAP1, HIRIP3, KRABD1, PCDHGA5, ELMO2, ACOT4, TRIM32, ABCB7, ZNF480, NDUFA9, NUDT22, VPS37C, PHKA1, ZNF324B, GGA2, RAB10, NEDD4L, CLYBL, PGK1, SLC1A4, CERS2, MYH2, AP5Z1, ABHD11, CLCC1, ZNF133, PIK3C2B, SLC19A1, ACTR8, ADSL, ANKS6, CREM, OTUD3, FHOD1, PPARGC1A, TMEM233, RAE1, SRL, ZSWIM5, CBX1, TNNI2, SYNPO2L, KCNN3, DNPH1, TMEM97, PRKAA2, OLA1, AGT, AMOT, PPP1R3B, WNT4, TBC1D4, VKORC1L1, ACADVL, UCP3, ZKSCAN2, PTCD1, MED9, NFYC, PAIP1, PPP2CB, VAPB, LRRC38, SF3B3, STARD7, PSMD1, CACNG6, CDK11A, TCERG1, MRPS23, GADL1, CCDC174, ZNF768, ANKHD1-EIF4EBP3, TP53INP1, C1orf167, CPEB3, LDHD, AKAP7, SLC16A1, ZHX2, CDH22, FGFRL1, NOG, ATPAF1, GPRC5C, C3orf38, RNF13, RAI1, FIG4, MRPS9, CYC1, NEO1, MYL11, CYP2U1, ZNF282, MTRF1L, MTHFD1, LRIF1, SLC37A4, NHLRC1, HSPA4, CMSS1, KLHL13, PRPH2, GPD1, RWDD2B, CPNE5

Column: mmc3.xlsx-Downregulated_genes_list-Unnamed_1
Genes (321): AKAP19, RWDD2A, CHMP2A, ZNF287, ABCB7, LRFN4, AGTPBP1, PPP3CB, CHAF1B, UHMK1, CASQ1, NCOR1, ZNF768, PPP1R3B, NCAPD2, C1orf167, DNPH1, GOLPH3L, E2F8, RCC1L, SLC37A4, VPS37C, ASRGL1, IL20RA, ZW10, TCERG1, PRKCQ, FAM8A1, ADSL, PFKM, SOD2, PARK7, TLN2, RPRD2, YAE1, OTUD3, MXRA7, PRKAA2, ERMP1, ZHX2, SLC30A1, PLCL2, TOMM40L, ALG14, ABHD14A, CPEB3, AIMP2, SLC44A3, HSDL2, YTHDF1, TNNC2, AJAP1, ZNF511, WNT4, KCTD9, STARD7, ALDH9A1, ZBTB4, RNF13, KLHDC10, CCDC174, CACNG6, QDPR, MAPKAPK3, TP53RK, TFIP11, PHKA1, ADH5, PHB1, MAP7D1, TMEM97, NEXMIF, FAM120B, AMOT, LRIF1, RAI1, SLC1A4, CLCC1, SSPN, ACOT4, ZNF324B, FGFRL1, PFKFB3, KCNN3, MAP4, MTRES1, CPNE5, RTN4RL1, DEDD2, IPO13, SLC16A1, MT-ATP8, ZNF792, MRPL43, HSPA4, RBL1, SPAG7, FHL1, PUM1, MED9, CARNS1, PDCL, CDH22, ULK3, MTHFD1, PIK3C2B, NTF4, ZNF282, RWDD2B, SERPINA5, MTDH, GINS3, ZNF133, TMEM259, LSM14B, RUBCN, MRPL14, KLHL38, MT-CO2, AK3, MRPS23, PPARGC1A, PGK1, NHLRC1, NRAP, SMYD1, PRKN, PHTF2, HIRIP3, MYORG, IKZF4, MYH2, NFYC, CERS2, MYL11, MAGI2, NARS1, PRPH2, FHOD1, NEO1, ZCCHC24, WFIKKN2, LDHA, BBS4, CMSS1, TRAPPC4, PSMD1, PSMB5, KLHL13, AP5Z1, UBTD1, UCP3, TET1, DHCR24, TENM3, ERCC3, PPP2CB, EID1, POLR3H, SERBP1, TMCC2, NDRG2, TRIM32, NEDD4L, CLYBL, NR2F6, SAT2, RAB10, ACADVL, GPD1, LONP1, SIRT4, FBXO40, GFRA2, PCDHGA1, BCL2, KPNA3, GINS2, GNE, SLC19A1, ELMO2, AVPR2, GPKOW, ABHD6, NDUFB9, TP53BP2, NUDT22, SERTAD2, ZNF24, RAE1, CYC1, SNRNP200, DARS1, PGM1, MYL1, ACADM, RGMA, ANKS6, AAR2, AKAP7, CUL4A, DESI2, ALDH5A1, LRRC38, NUBPL, RHOBTB1, PPP3CA, CREM, GGA2, ACTR8, LDHD, POLDIP2, ZNF480, ODAD4, TRAP1, ADNP, CCM2, VKORC1L1, FAM184B, CSDE1, CD99L2, VAPB, COIL, TRIM3, AHCYL1, UBE4A, AGT, HMGN3, TRIB1, CYP2U1, TBCC, KRABD1, NNT, ZKSCAN2, LRRC14, EN1, ZSWIM5, GPD2, TBC1D4, LRRC20, ARHGAP9, ABHD11, PPTC7, TEC, C3orf38, AGGF1, SRL, GLCE, RDX, DIMT1, NDUFA9, VDAC1, HJV, GSTK1, BHLHE41, PWWP3B, PPP1R3C, ENO3, RASD2, FBXL17, EFS, PPCDC, GPRC5C, SF3B3, XPNPEP1, CITED4, NANOS1, IPO5, CDK11A, FIG4, NUDT9, PTCD1, MRPS9, SYNPO2L, RANBP6, NDUFS2, STIM1, MYLK4, MVB12B, TNNI2, TMLHE, SUV39H1, MT-ND3, TP53INP1, UBAC1, RNF123, OLA1, SNX12, PAIP1, GTF2F2, GOT1, TMEM11, TBX15, SGK1, SLC39A3, PCDHGA5, SLC25A30, ATPAF1, MTRF1L, IRX3, GADL1, GPAT3, WDR97, ANKRD33B, EMC4, HARS2, HOXA7, SCN4A, NOG, HOXA13, FDFT1, TMEM233, CDK5RAP1, CHAF1A, CBX1, VPS26A, RAB3IP, SIRAL1, PLRG1, UBB, ANKHD1-EIF4EBP3
